Paper: PMC10877842
Gene lists read by software from the paper's tables and supplementary files (Rummagene). Names were converted to human gene symbols, whatever the organism studied; row order is not kept.

Column: 12859_2024_5703_MOESM1_ESM.pdf-5-Ashkenazi_Jewish
Genes (13): ANKMY2, CCL26, DRD1, EXOSC5, FGFBP2, FOXO3, KCNS3, LANCL2, LCORL, PNMA8A, PPARGC1A, TRDMT1, WDSUB1

Column: 12859_2024_5703_MOESM1_ESM.pdf-5-East_Asian
Genes (16): ACAD10, EFCAB12, EIF2AK2, ERP29, FAM209B, FUT2, HECTD4, LIMK2, MED13, PATZ1, SLC18A3, SRPRA, THOC5, TMPPE, ZNF140, ZNF251

Column: 12859_2024_5703_MOESM1_ESM.pdf-5-European
Genes (19): ACAD10, ERP29, GTPBP10, H1-8, HECTD4, HHAT, IFT52, KDSR, LGALS16, MRPL9, NCKIPSD, OR5A2, PNMA8A, SCN7A, SHISA2, SIRT2, SLC71A2, TARDBP, ZFTRAF1

Column: 12859_2024_5703_MOESM1_ESM.pdf-5-Unnamed_0
Genes (6): CD320, EML5, GFOD2, ITIH3, MFN1, RANBP6
